Paper: PMC10569185
Source: Rummagene, which extracts columns of genes from supplementary tables. Genes are given as human symbols even where the study used another organism, and not in the table's order.

Column: NIHMS1912762-supplement-3.xlsx-Details_-_with_count-Unnamed_4
Caption: and the tryptic peptides were desalted and subjected to LC-MS/MS (Data are presented in **Supplemental Spreadsheet S1**)
Genes (134): GSTP1, TOX, SLC5A5, CYP2J2, FLNA, WDR1, SLC29A4, IGSF5, EEF1A1, FAM161A, RAN, NUCB1, SLITRK6, CDK1, LDHA, EIF2AK3, CHCHD4, RNF213, RBCK1, SAMD9L, USP54, ACTN1, B4GALT3, SUMO1, PSMA6, FAT4, CMA1, ARHGAP35, ACLY, HSPA8, RAD18, EFNB2, TKT, HMGCS2, ROS1, PHPT1, IFITM3, MT-CYB, FST, IMPACT, MST1, PACSIN2, THOP1, KHDRBS1, TPM4, NANS, SDC2, CDHR2, GGCX, MAPK1, KIRREL1, USP11, SDC4, GJA1, ANXA2, GMCL2, ELOVL6, CUL4A, DNAJC8, IQGAP1, DMD, BRK1, IMPDH1, PPP2R5E, TGM3, NPC2, LEF1, ENO1, TARS1, EIF4A3, NLRP14, ALB, ABCF3, CRK, NUDT9, PSMD11, GABRQ, EIF3G, HSP90AB1, PFDN6, UTS2R, GPRC5A, LAMP3, LACTB2, ACTG2, NRP1, RBM3, HRNR, CMTM4, TSPAN15, ZHX3, STAG2, RYR2, G6PD, ASH1L, FLNB, SAP18, PRDX4, NME2, FKBP5, ZNF800, WASF3, ATP8B3, TIPRL, EPS8, HAT1, LACTB, PSMA2, G3BP1, ALKBH3, TGFBR3, PIK3R1, CRKL, DDX3X, HIPK3, SND1, DBI, GJC1, APPBP2, TSG101, SHMT1, TTC28, VPS4A, UBE2L3, HSP90AA1, NHLRC2, PGAM1, PYGL, PRDX1, RANBP2, POU5F2, EIF2AK2, BLTP3B, CLDND1

Column: NIHMS1912762-supplement-3.xlsx-Protein-Site_in_SYF-Unnamed_4
Caption: and the tryptic peptides were desalted and subjected to LC-MS/MS (Data are presented in **Supplemental Spreadsheet S1**)
Genes (54): SLC5A5, ROS1, MT-CYB, TTC28, APPBP2, POU5F2, SDC2, ACLY, ELOVL6, THOP1, NUCB1, SLC29A4, CYP2J2, VPS4A, LAMP3, ALB, MST1, HMGCS2, TSPAN15, PIK3R1, DMD, EEF1A1, GABRQ, PYGL, HAT1, IFITM3, WASF3, GMCL2, NHLRC2, PRDX1, IMPACT, STAG2, GGCX, CMTM4, MAPK1, SAP18, PGAM1, ACTG2, CDK1, FLNB, NME2, SAMD9L, USP11, PPP2R5E, FLNA, CUL4A, EIF2AK3, CMA1, ARHGAP35, HIPK3, ATP8B3, NPC2, BLTP3B, LACTB

Column: NIHMS1912762-supplement-3.xlsx-Protein-Site_in_SYF_cSrc-Unnamed_4
Caption: and the tryptic peptides were desalted and subjected to LC-MS/MS (Data are presented in **Supplemental Spreadsheet S1**)
Genes (104): B4GALT3, ENO1, FST, DNAJC8, FLNB, WDR1, GSTP1, SLITRK6, GJA1, TGFBR3, PSMD11, PRDX4, PFDN6, UTS2R, NME2, ELOVL6, USP54, SAMD9L, ZHX3, RBCK1, FAM161A, PGAM1, NLRP14, CMTM4, ALKBH3, SDC4, RNF213, ACTN1, BRK1, SUMO1, ACLY, NHLRC2, RBM3, EIF2AK2, SND1, TKT, UBE2L3, RAN, DDX3X, HAT1, GJC1, IGSF5, PYGL, DBI, EPS8, RYR2, ZNF800, FKBP5, PHPT1, IFITM3, CDHR2, EFNB2, PSMA6, G3BP1, LDHA, RAD18, CRKL, RANBP2, IQGAP1, PIK3R1, NRP1, LACTB2, STAG2, CHCHD4, CRK, CYP2J2, HSP90AA1, NUDT9, PRDX1, KIRREL1, ROS1, TGM3, HMGCS2, TOX, IMPDH1, HSPA8, ARHGAP35, ASH1L, EIF4A3, CLDND1, HRNR, PSMA2, TPM4, LEF1, TTC28, SHMT1, HSP90AB1, TIPRL, NANS, EEF1A1, ABCF3, TARS1, GPRC5A, CDK1, FAT4, PACSIN2, ALB, EIF3G, FLNA, ANXA2, ACTG2, G6PD, KHDRBS1, TSG101
